Paper: PMC12132246 (part 10 of 10)
Source: Rummagene, which extracts columns of genes from supplementary tables. Genes are given as human symbols even where the study used another organism, and not in the table's order.

Column: media-4.xlsx-LibraryDIA_Spectronaut-Supplemental_Data_S3_iCCA_EV_proteomics_LibraryDIA_Spectronaut_MBR
Genes (1916): HIBADH ANXA1 MED1 MCM6 SON ZFR RPLP2 WDR33 XRN2 ARID3A POLR2H PCMT1 PSMB3 SEPHS1 TRA2A CNOT12 SCYL2 YWHAB DNM2 HAT1 DIS3 REEP5 CPSF3 EIF3K RPS7 PGLS SLC25A1 ACTR2 SF3B4 ARL6IP4 EHD1 GGH TUBB6 MON2 RTCA ROCK2 PAK1 ECH1 ANXA2 PSMA2 SARS1 AGL PSMD4 EML3 ACSS2 CSTF1 ECPAS RPA2 MVB12A TXNRD2 EIF2B1 SNX5 MINDY3 FAHD1 MACROH2A1 ABHD14B ENSA CHERP RPL36 KTN1 AK3 GTF3C4 TOP1 LUC7L2 UCHL5 HPRT1 DCTN3 CCDC25 TES TGOLN2 ARMCX3 HTRA1 UTP4 STAT1 SYMPK PAK4 RABL6 CAMK2D GAA RAB5C FAHD2A NNMT GGPS1 SF3B1 CSTF2T EIF4A3 HNRNPAB NACA TPM3 RPL10A MARCKSL1 SF3B5 IRGQ ACP1 DNAJC9 XPO5 BAZ1B THUMPD1 GSPT1 VIM TIGAR PSMA1 NT5DC1 MCM5 CPOX ANXA11 BRD3 EML4 CBX1 EDF1 TUBA1C RELCH RPS20 PDCL ACOT13 SCFD1 YARS1 AKR1C3 TXNRD1 CDV3 CHMP2A PLCG1 ABCF1 NSUN2 LRPPRC PLOD1 SERBP1 PSMD1 DYNC1H1 ELOC EPN2 MYEF2 EXOSC10 GTF2I TTI1 PSMC4 SEC23B HNRNPUL2 PTGR1 APBA1 KPNB1 ARF6 VPS45 HNRNPA1 RBM17 UBE2E1 DLD ADAR RPL27 FUS NELFA NAP1L4 SHTN1 RPL18A WDR82 CCT8 RALA ACADVL MAGEA4 TOM1L1 UBE2N COPS7B KRT15 ADD1 NARS1 COPS7A NOP56 PRPF40A CPSF2 FDPS PSMC3 SBNO1 AP3M2 SNAPIN FEN1 POLR3D PITPNA AKR1A1 PSME2 GNPNAT1 FLNB TSNAX QTRT2 RHOC ESYT1 NIT1 CPSF7 UGGT1 PGP RACGAP1 SERPINB1 ISOC1 HDGF ALDH7A1 GYG1 ACTB SLC38A10 CNPY3 ARHGDIA MED27 COL13A1 LONP1 EFHD2 FKBP3 NUFIP2 CLTB GSS SHMT1 RTRAF PPME1 RAB2A RPL19 PAIP1 USP10 PCYT1A NUTF2 ME2 WASHC2A NUDT21 RNPS1 ITGB1 GMFB PLXNB2 CBX5 RAB5A POLR2L EIF2B3 DIP2B LGALS8 PSMB2 DARS1 ERBIN TOP2A PRPF6 SUMO1 TBCC HNRNPM COX7A2 HNRNPA3 CYFIP1 PTGFRN MAP1S ACTN1 RTN4 NME1-NME2 COPB2 CUL4B ADISSP MED4 COL6A1 ESD ARHGEF1 SUCLG1 DDX17 CUL3 PFDN2 RAE1 RAB3GAP1 KDM1A DSTN AK1 GRWD1 USP8 GLB1 CNN2 CDK6 PHPT1 CTSC UCHL3 TOLLIP CYFIP2 RPS21 UNC45A GALK2 GOLGB1 BZW2 SMS CLNS1A AP2S1 AFAP1L2 DRG1 PPP6C ATL3 UBA3 NCAPD2 RPS4X ECHDC1 UBE2Z RBM15 CHMP1B TNPO1 PDCD6IP IAH1 WDR48 PDIA3 HMGB3 TXNDC5 H1-5 XPO7 LMNB2 PCBP2 GPHN DNAJB1 GFUS TOR1AIP1 PDLIM1 S100A4 NUP107 RANBP9 ST13 PEPD PPIL1 NUCLEOLIN WDR89 DLG1 NUMA1 ENY2 PAICS TRAPPC3 TMED10 PPIF ARCN1 RPS16 NUP93 MCTS1 PAWR PSMB8 AP1S1 DNAJB11 DSG2 PSAT1 RBM25 TBCD ARPC1B LAMP1 UBTF PPP5C LTA4H G6PD TRAPPC8 PACSIN3 PFDN5 CSDE1 NRBP1 IRF2BPL CWF19L1 PHF6 CPSF1 NSFL1C CLTA SNU13 CSTF2 LRRFIP1 TRMT1 TSG101 GTF2F1 PSMD5 CTNNB1 EXOSC8 TOR3A DPYSL3 CSNK2B SRSF2 LRBA DDX5 STAT3 ARPC2 ATP6V1A RFX5 GOLPH3 CPSF6 NTMT1 USP14 RPRD1A IGF2BP3 SUPT5H ARRB1 KHDRBS1 KPNA6 XRCC4 PSMB4 TGFB1 AHCY APIP EXOSC2 FIS1 LSM2 SRPK2 BCLAF1 GSTO1 ZNF622 PIN1 OVCA2 GNPDA1 LSM14A TUBA4A SVIL SNRNP40 BROX HSPH1 GATAD2B DEK APP CERT1 NECAP2 SEC23IP NIBAN1 ALDH16A1 RPL4 PSMB1 YWHAG HSD17B8 GRIPAP1 SCRN1 CLUH PGM3 M6PR LDHA ASH2L EEA1 UBA2 NUDC RSU1 MVP DNAJA2 BAG6 SRRT TARS1 DENR GART AP1G1 NAPA SUPT16H AIMP2 SNX12 YKT6 ADGRG6 DST EIF4A2 SRC CAVIN1 SNAP23 VASP RPL27A GPI TMPO CCDC50 PLS1 DDB1 SKIC8 ARF4 ABCE1 BPNT1 SF3B3 DPYSL2 DYNC1LI2 NT5E GLO1 RABGGTA UBE2D1 GSK3A LANCL1 COLGALT1 NAP1L1 SF3B6 HGS HCFC1 DTD1 MAP2 PTK7 ZNF326 GNA13 HMGB1 LPP HSP90B1 BRD4 WDR5 PTPN11 SMARCD2 TSPAN14 PRAF2 SLC3A2 DCTD SMC3 PPP1R12A HUWE1 MRGBP IDE RAB21 MARCKS PSMA3 AIFM1 PICALM NPLOC4 RO60 U2AF2 PFKM PTBP1 ASPH TNFRSF10D SNF8 LIMA1 ENO1 TP53RK NUP62 PDCD5 INTS13 CCAR1 RPS14 SSRP1 PFN2 MOB4 KPNA2 SDSL CHD4 SNRPB2 RANBP3 SRSF9 ADRM1 SRP54 PPA2 RELA UBQLN2 RTCB ALDH1A3 DDI2 HNRNPU ANKMY2 PSIP1 CMAS RAB7A EIF3D PPP2R5D ELMO2 PYGL RPL31 S100A16 MYADM BABAM2 NAA25 PMM2 NPM1 COG4 HNRNPA2B1 DYNLL1 RBBP5 MAVS HMGN2 ALDH9A1 PSMB6 POP1 SMARCB1 PDLIM7 POLR1B EEF1A2 TRIP10 GNAI2 EXOSC7 EWSR1 UBA1 UBAP2L CNOT1 EIF4E PSMD9 WASHC5 SFPQ RBM12 NUDT12 IQGAP1 DDX6 USO1 VPS51 NHERF2 RAB1A NMT2 GPALPP1 ATP2B1 PSMG2 MAP4 SNRNP70 PARP1 JUP RPS12 MPRIP TXNL1 APLP2 HDGFL2 SEC24C LRRC47 RPL21 GORASP2 NIBAN2 PIN4 P4HB SHMT2 EDC4 OSBP CMPK1 PEBP1 HDLBP SET COPS5 RABGAP1 RPS15 TRMT112 LSM4 UBE2M PACS1 ABCC3 PGM2 PDE12 SH3KBP1 IPO7 DDAH2 UBL4A TBL1XR1 RANGAP1 F8A1 LMNB1 PSMB7 OPA1 RPL10 SKP1 TPI1 PGM1 NUDT5 AP3D1 PIP4K2A UROD WASF2 DNAJA1 KIFBP PSME1 ARHGAP1 TWF2 LDAH RPL13 KPNA4 S100A11 VAPA UBA6 COL3A1 PCBD1 PXN CD9 PWP1 EIF2B4 ACO1 CUL2 SEC23A PSMD12 ATIC SLFN14 CNBP INF2 PPP1R8 RPRD1B CSE1L U2SURP SF3B2 MBNL1 CORO1C SEC31A RCC2 ILF2 PAXX NRAS CACYBP RPS29 RBM3 PTK2 MTA1 GNAS NOP2 ARL8A BTF3 BAIAP2L1 SH3PXD2B EPHA7 HSP90AA1 EEF1B2 HNRNPC HNRNPDL STON2 PPIA IPO4 COPE SPR ALKBH5 MARS1 EIF1AX CD63 VPS26A SMCHD1 PYGM THOC6 TSR1 GPC1 SH3GLB2 PPP1CA G3BP1 HSPE1 MYO1C ANP32B EIF3M MTDH SNX4 DBN1 DDX3X CTNND1 FLNA TMOD3 HLA-B SLC2A1 GMPS DR1 SAP30BP VARS1 PLPBP IARS2 LAMA5 RPL30 EEF2 SDCBP RCOR1 ATP5F1A SUGT1 ADAM9 ROCK1 TBC1D9B QKI PAFAH1B2 RAB14 PIK3R4 FERMT2 EZR PNN CS RANBP2 WARS1 DCTN4 BAG2 LARP1 SNRPD1 RTF1 PYCR3 DBNL PLP2 AHSG RNPEP HEATR1 RPS25 CAPZA1 TKT CAPNS1 RRP1B MYH10 SBDS MYO6 FAU CEMIP2 COG6 QSOX2 OPN4 RPL18 HMBS CLPB RPS2 EIF3J BAX SYNE2 SEPTIN11 HNRNPL GNAQ PPIB KRT7 PPA1 L3HYPDH CDC42 CHMP1A COASY EGLN1 RPS27A PPP1CC EIF5 RPA1 USP5 MAN1B1 WDR12 NFXL1 PDIA6 ELAC2 HSPD1 EIF3G RBM26 HTT VPS35 KIF5B PGK1 PGD RAB10 CTSD RPS5 SEC24D PRDX3 KIF2A VTA1 NMD3 EML1 SUPT4H1 IPO9 SMARCC2 UBR4 CKAP5 SCAMP3 ALYREF VPS4B AP3S1 TSLIG3B DHX36 WBP11 H1-0 IMPDH2 OLA1 BRK1 PGAM5 CDC73 UFL1 BOD1L1 LSM7 FAM50A TIA1 HEXB MCM3 AP3M1 ABRAXAS2 TP53I3 PPID BUD23 MCM7 PEF1 SCPEP1 HSPB1 JPT2 PLIN3 TUBB2A PFKL CDK2 MSN DYNC1I2 PSMA6 THBS1 PHF5A CD44 COL1A2 IGBP1 ANXA5 PRDX6 PITPNB MAPRE1 KRT18 TBC1D15 COL11A1 SPTBN1 NAA20 HERC4 PSAP EIF3F NASP EXOC4 TCERG1 TXLNA RAP2B LUC7L3 GDI2 NRP2 RBMX ATP1B3 UFC1 VTN TPT1 EIF4G1 CUL1 GAPVD1 RALY LMAN1 GLOD4 RPL5 RPS3A S100A10 POU2F1 NUDCD1 ABI1 CNN3 OGA PDXK TGFBI ATP5F1B CPPED1 MAP7D1 VPS39 GMPR2 EIF4H GNAI3 PSMC1 COPS8 HSPA4 RPL15 TRIO PURB PRDX5 FSCN1 LTBP3 HSPA1L ETFB ACTR1A RNMT USP39 ASPSCR1 SLC4A7 NRP1 LRP1 UBQLN1 MATR3 CUX2 GALNT2 RRBP1 GAR1 RPS9 PYM1 GBA1 TIMM13 TRA2B PSMA7 DNAJB4 GSTM3 RPL29 HIP1R ZMPSTE24 DNM1L TOR1B SEPTIN9 EIF3A PAK2 INPPL1 LAMC1 ARPC5 SYNCRIP VPS37B SMC1A ALB DDX1 PFAS PRKAR2A API5 RPL7 LUC7L MAPK3 DYNLT1 LGALS1 NAGK CENPV GAMT ADSL NHP2 SNX6 LDHB RDX CRYZ CTBP2 FKBP5 PRCC MYH9 ILF3 VAT1 PLRG1 PSME3 PSMD8 RNH1 ETF1 SORD CDC37 LYPLA1 IGF2R LRRFIP2 RBM8A QARS1 TPD52L2 EIF5B YWHAH FKBP4 CHCHD2 PSPH TUBA1A VAPB KRT19 MDH1 RPL28 GNB1 WDR46 PRPF4 CHORDC1 CARS1 NUP58 COPS3 LAP3 SAE1 CCT4 CAPZA2 ZW10 ERP29 PHGDH CKB PPM1F PAPSS1 SRPRA APPL1 SART3 EEF1E1 CD2BP2 COTL1 TIMP2 HSD17B4 MCMBP NCBP1 RPS6 CAPRIN1 EXOSC5 ATXN2L RPSA EPB41L2 MRE11 FMNL1 GRPEL1 ALDOA GLMN GOLGA3 MSH2 AARS1 NAMPT HECTD1 EIF3L GMPPB TRAF2 CBR1 UBE3A YWHAE STXBP1 PAFAH1B3 XRCC6 EPS8L2 RAB1B TSC22D2 BASP1 DYNC1LI1 TXNDC17 DYNLRB1 QDPR TARDBP BAG3 AHSA1 PLPP2 HP1BP3 FLNC RPL34 TBCA HIBCH BDH2 EXOSC9 BTF3L4 RPL23 LGALS3BP HNRNPR CTTNBP2NL MANF CHMP4B COPS6 PSMD11 GSTK1 FLII WDR1 RBM39 CFL1 COL5A2 ELP1 CHMP5 AIP NRDC XRCC5 SF1 GAPDH GCN1 SRR EPDR1 BRCC3 PSMD3 RPS13 PRMT5 SGTA TXLNG PDLIM5 AP2A2 ECHS1 PM20D2 ZNF512 MAPT PHACTR4 OTUB1 RRAS FAM120A KLC4 S100A6 TUBB3 TNC SEC24B DNM1 RPL37A POLE3 SMARCA5 PNPT1 HMGN1 RAP1B GANAB SCO1 PRDX4 MAT2B GCLM PDCL3 TRIM25 STOM RASA1 EXOC1 PRPSAP2 IDH1 TXN SAAL1 UTRN YBX1 AGRN CLIC4 FXR1 PDCD10 PDAP1 UBE2T TUBB4B CTCF CAD EEF1G SF3A2 GARS1 DIAPH1 MACF1 ARID1A NPEPPS ITGB4 MCM4 HABP4 VPS13C HEXIM1 POLR2B CCDC6 AP3B1 HMOX1 PRMT1 AP1B1 PPP2R1A SNX3 HDAC2 SRRM1 ANXA3 MAT2A VBP1 RSL1D1 SRRM2 PPM1G BUB3 RRAS2 EPN1 SLK COPS2 FHL2 DIDO1 KRT2 APEX1 SOD2 ALDOC LGALS3 SNRPA KHSRP AKR1B10 PLCB3 MTREX COPB1 SRSF11 NADSYN1 CORO1A CLINT1 HSPA2 ARF5 CIRBP FLOT2 KARS1 DNAAF5 PRPS1 NUP205 UBE2L3 ARHGAP18 TRIR MCM2 STIP1 DCTN1 RPL9 ARHGAP12 XPO1 VPS28 HLA-A PLAA THYN1 PRKAG1 G3BP2 ACO2 MYO1B SHC1 CNP NDUFA8 YTHDF3 UFM1 GOT2 EIF3H PSMC2 ARHGEF2 STRAP H1-10 HNRNPH1 CAPN2 CNDP2 PLEC TPP2 DKC1 EIF2A STEAP3 TFG RSF1 GNB2 LAMB1 ZYX SMARCA1 EIF4B MYL6 OXCT1 NOTCH2 USP9X CYCS MGMT FKBP1A OGT SCARB2 EMG1 MAPRE3 METAP1 PBK PLEKHA6 MYO18A GBE1 ADK PSMD7 KRT8 BANF1 TUBB PRRC2C PRPF19 PSMB5 FABP5 EIF4A1 NME3 GDI1 AIMP1 CTSB RBM4 ITPA ACAT1 LAD1 HNRNPA0 DECR1 CARS2 DPP3 NSF RAB3GAP2 CPNE1 PDIA4 ACIN1 CSNK2A2 POLR1C CCNK PTPN23 PAAF1 SND1 TINAGL1 PRKDC SF3A1 NFATC2IP RPL32 BIN1 HMGA2 FASN ACAP2 PSMC6 CCDC170 UBE2V2 GNL1 TGM2 ATP1A1 MNAT1 HNRNPK VCAN ZNF706 HSPA9 TPP1 VPS29 HDAC1 WDR43 SNRNP200 PRTFDC1 CAND1 ATP6V1C1 ATP2A2 SRSF7 RPS18 TNFAIP2 NAA50 NDRG3 FARSB ALDH3B1 SRI PA2G4 DLGAP4 DNAAF10 CCT5 CTPS1 TUBB2B SNRPA1 RAN AP2A1 ZC3H15 CBX3 PUS7 ATG3 ASNS EIF2S2 SRP68 PQBP1 PSMD13 EFL1 PPAT ARL2 ATP6V1G1 BLOC1S3 NUP50 ZNF207 YWHAZ RUVBL2 CSTF3 GNAI1 OTULIN AP1M1 YLPM1 RBPJ BSG LSM6 MFGE8 HADH PSPC1 PPIH RPUSD2 TBC1D5 STAM NUP155 PFDN4 TJP1 VAC14 IPO8 TSN BLVRA POLR2A ALDH1A1 DYNLL2 CNOT3 ACAA2 RBBP7 USP47 CLASP1 UBASH3B PLCH1 H4C1 DDX21 SIN3A WTAP PPP2R5E BLVRB QNG1 NELFE TNPO3 EIF3B PYGB DCAF7 PSMD2 IGFBP2 SERPINF1 ENAH DDX42 CCT2 KIF11 XPOT ITGA2 CASP3 FLOT1 TPR RAB5B UPP1 BCCIP HARS1 SSB MAPK1 CUTC PDS5A AKR7A2 SNX9 PKN2 COPA GTF2F2 UGP2 P3H1 RUVBL1 EIF3I DRAP1 ATP6V1H RPL7A CUL4A RANBP1 SMARCD1 UBE2O CLIC1 PCNP ITGA6 ERH PRKCA TOX4 GBF1 GEMIN5 EIF6 RALB NUCB1 ANXA7 LRRC40 SPTAN1 PPM1A DAZAP1 EIF4G2 ELAVL1 FKBP15 EEF1D PSMA4 TRIM28 STK26 GSTZ1 TTLL12 ILK RSL24D1 CIAPIN1 FAM3C CD151 CAPZB PFKP TP53BP1 C11orf68 CRMP1 CD47 MDH2 ELP2 EIF3E TAGLN2 PLG TALDO1 AKAP8L GET3 SNX1 NLE1 CFDP1 EIPR1 APRT PARK7 EFTUD2 PGRMC2 KRT10 PCNA AGTRAP UBE2S TBL3 NHLRC2 PACSIN2 RPS10 ACTBL2 UMPS CSK GTPBP1 CAP1 VCP RPL23A FH EPHX1 PFN1 GRN EXOSC1 POGZ DDX23 FUBP3 COPZ1 SNRPC PGAM1 QTRT1 IMPA1 ACBD3 PLOD3 FARSA KYAT1 NAE1 DDB2 UTP25 NMT1 CBL TIPRL GLIPR2 MYOF SEC16A CCT3 KDM3B NDRG1 ATP6V1B2 NONO ENO2 SLC1A5 PML AK2 HNRNPD SMARCE1 CHRAC1 PUS1 SEPHS2 DUSP12 CFL2 PDCD6 UTP15 IWS1 TPMT SWAP70 PRDX1 SNRPD3 UBFD1 PSMD6 EPS8 TGFB2 XPNPEP1 TNPO2 NUP54 CAPN1 CTSA USP7 RRP9 CCT6A HK1 ZFTRAF1 CD2AP IPO5 MIF PPP2CB CNOT9 PALS2 CEP63 RPS3 GFER GSN EIF2S3 MAD2L1 NANS GATAD2A RPL3 CD109 RPS11 APEH UGDH UBE2I CRKL CAB39 EXOSC4 NME1 TTC1 TKFC SEPTIN6 OARD1 HMGB2 AGFG1 CYRIB RAD21 RPL6 RPL24 UPF1 CORO1B DDX46 HSPA8 TOMM70 CCN2 WIZ NOLC1 PPP2R2A MRTO4 CUL5 FBL OSBPL8 UBLCP1 AHNAK MTOR ATP6V0A1 PREP DNMT1 NPEPL1 ITGA3 AGO1 SERPINH1 RPL35A LSM3 LRRC59 RPL8 CALD1 TLN1 RPLP0 PIP4K2B PRPF8 COPS4 PLAU FBXO22 AKAP12 RNF114 ASMTL IGF2BP1 ACOT7 RPS15A RPS8 LYPLA2 PTGES2 YWHAQ CAP2 SMC2 AFP PUF60 DNPEP GSR ARHGEF7 NEK9 EXOSC6 GDF15 DDX39B LARS1 GMPPA RACK1 RPL14 TRAP1 IRF2BP2 PTGES3 AHNAK2 MET UACA TIAL1 RAP1GDS1 SHOC2 CSTB GLRX3 FUBP1 SNTB2 EHD4 ALDH2 NUCKS1 NELFB GLG1 SMYD5 MED11 EIF2S1 ACP6 PSMA5 MMP14 SNRPE SEC24A PALLD DCXR PKM STX7 RRM1 AP2M1 VCL CELF1 ACTN4 TBCB ZC3H4 LCMT1 GCLC CLDN2 BUD31 NOP58 ATRX HSPA5 NIT2 DAG1 SEPTIN7 OXR1 TCOF1 SMU1 TATDN1 RBBP4 ACTR3 SEPTIN8 RPL11 RPS19 ATP1B1 KPNA3 GNG12 ESYT2 COPG1 SEC22B SEC13 ARIH1 RPL12 NAA10 CTTN MTHFD1 SRP9 AKR1B1 TCEA1 LYPLAL1 ARPC3 IST1 PPIG WBP2 ATXN10 SPAG9 MOV10 GPS1 NAA15 PPP1CB ATP5IF1 ERI3 TBC1D4 PTPA CAST NOL7 YES1 AP1S2 NELFCD LARP7 DCTN2 CTNNA1 NHERF1 SETD3 ETFA DHX15 PRKCSH NXN SLTM HNRNPF YBX3 PSMD14 RCC1 RUFY1 TOP2B EPHA2 AFDN EGFR IGF2BP2 RARS1 PPP1R21 RPS26 GRHPR CCDC175 AMPD2 RPS24 CARMIL1 GSTP1 GALK1 PDS5B ADAM10 PPCS PSMC5 HNRNPUL1 FHL1 HSPG2 EPRS1 SEPTIN2 EIF2B2 ZPR1 CLU LOXL2 GFPT1 ADH5 AP2B1 DNAJC2 RECQL PANK4 METTL26 TCP1 RAC1 HSP90AB1 HOOK3 TRIP12 POLR2E TWF1 ADSS2 ACTL6A DHX9 EIF1AY H1-4 SMARCC1 CCT7 PCBP1 AAK1 HSPA6 CCAR2 ACLY ZRANB2 MDC1 THOP1 UFD1 PAF1 VPS52 HINT1 PAFAH1B1 NUP88 RPLP1 THRAP3 GIT1 CMC2 DIABLO SUMO2 GIGYF2 RPL22 AGK BZW1 DNAJC7 IQGAP2 SAFB LSM8 LASP1 SUPT6H CSRP1 SRSF1 ARHGAP17 BABAM1 PABPC4 SF3A3 GIPC1 CLTC SRSF3 TFRC SKIC2 NHSL3 NCKAP1 LMCD1 LMNA DNAJC8 TAF10 PDCD4 STAG2 KRT1 AASDHPPT SNRPD2 PLS3 GPATCH11 GRB14 SNX2 ZFAND6 HSPBP1 HMGA1 RAB35 SRP72 DBR1 HSPA4L ISYNA1 ITGB5 UBE2K VPS36 RAB6A COPG2 PRDX2 ARPC5L MAP1B TAF15 USP15 DDX18 PABPC1 POLR1A PSMG1 RHOA FKBP2 SRP14 GNA11 CCDC43 RBM10 SUB1 SRGAP2 VPS13A IKBIP MTA2 SEPTIN10 ARL3 CRIP2 IARS1 CTBP1 KIF21A DCPS
